Paper: PMC10265071
Gene lists read by software from the paper's tables and supplementary files (Rummagene). Names were converted to human gene symbols, whatever the organism studied; row order is not kept.

Column: MGG3-11-e2152-s001.docx-2-Gene
Caption: IEM, including PAH, PTS, SLC25A13, MMACHC, ACADS, and SLC22A5, etc, shown in Supplementary Table **S1**  TABLE S1 Genetic detection of genetic metabolic diseases. TABLE S2 Databases and websites of variation sites analysis. TABLE S3 The supportive evidence of the pathogenicity classifications for variants of amino acid metabolism disorders. TABLE S4 The supportive evidence of the pathogenicity classifications for variants of organic acid metabolism disorders. TABLE S5 The supportive evidence of the pathogenicity classifications for variants of fatty acid metabolism disorders  Click here for additional data file
Genes (6): ASL BCKDHB CBS PAH PTS SLC25A13

Column: MGG3-11-e2152-s001.docx-3-Gene
Genes (9): ACADSB ACAT1 ETHE1 IVD MCCC1 MMACHC MMUT PCCA PCCB

Column: MGG3-11-e2152-s001.docx-4-Gene; MGG3-11-e2152.pdf-12-Gene
Genes (6): ACAD8 ACADM ACADS ACADVL ETFDH SLC22A5

Column: MGG3-11-e2152.pdf-10-PAH
Genes (5): CBS MAT1A PRODH PTS SLC25A13
